Paper: PMC8430997
Source: Rummagene, which extracts columns of genes from supplementary tables. Genes are given as human symbols even where the study used another organism, and not in the table's order.

Column: cancers-13-04468.nxml--Features
Caption: expression features were ranked using the chi-square method. The 17 features are summarized in **Table 1**  Feature ranking of 770 Pan-Cancer progression panel genesSPARCSORDCOL1A1SMC3ARHGAP32SNRPFSRPX2BTG1ERMP1FBN1MEG3COMPITGA11PDPNCYP1B1NR4A3DCN
Genes (16): ARHGAP32, BTG1, COL1A1, COMP, CYP1B1, DCN, ERMP1, FBN1, ITGA11, NR4A3, PDPN, SMC3, SNRPF, SORD, SPARC, SRPX2
